Paper: PMC2687720
Gene lists read by software from the paper's tables and supplementary files (Rummagene). Names were converted to human gene symbols, whatever the organism studied; row order is not kept.

Column: v1.xml-Table_2-Gene_symbol
Genes (12): FECH, IMPG1, BPI, TEX15, DNAH5, TSPAN8, TBC1D1, GML, FARP2, ITIH2, RPP21, ERCC6
